Paper: PMC8770369
Source: Rummagene, which extracts columns of genes from supplementary tables. Genes are given as human symbols even where the study used another organism, and not in the table's order.

Column: 10157_2021_2135_MOESM1_ESM.docx-0-ACE
Caption: Supplementary file1 (DOCX 2749 kb)
Genes (14): AGTR2, AGTR1, AGT, ATXN10, ARL13B, ARL6, ANKS6, ALMS1, AHI1, ANKS3, B9D1, B9D2, BBIP1, ALG9

Column: 10157_2021_2135_MOESM1_ESM.docx-0-BBS1
Caption: Supplementary file1 (DOCX 2749 kb)
Genes (14): BBS7, BBS5, CDC5L, CPLANE1, BBS4, BBS10, C2CD3, BBS2, CEP19, CCDC28B, CENPF, CC2D2A, CFAP410, BBS12

Column: 10157_2021_2135_MOESM1_ESM.docx-0-CEP41
Caption: Supplementary file1 (DOCX 2749 kb)
Genes (14): CITED1, DDX59, CEP83, DSTYK, CEP290, CEP164, CEP120, CHD4, CSPP1, CTDNEP1, DCDC2, CEP104, CHRM3, CHD1L

Column: 10157_2021_2135_MOESM1_ESM.docx-0-DYNC2H1
Caption: Supplementary file1 (DOCX 2749 kb)
Genes (14): FGFR2, EVC, FREM1, FGF9, FRAS1, EXOC8, EYA1, FREM2, FAN1, DZIP1L, FGF20, EXOC4, EP300, EVC2

Column: 10157_2021_2135_MOESM1_ESM.docx-0-GANAB
Caption: Supplementary file1 (DOCX 2749 kb)
Genes (13): IFT43, GLIS2, HNF1B, ARHGAP35, IFT27, HPRT1, GATA3, CILK1, HYLS1, GRIP1, GLIS3, HOXA13, GDNF

Column: 10157_2021_2135_MOESM1_ESM.docx-0-IFT80
Caption: Supplementary file1 (DOCX 2749 kb)
Genes (14): ANOS1, ITGA8, KIF7, KIF14, JAG1, IFT122, IFT172, IQCB1, INVS, INPP5E, IFT140, IFT81, LIFR, KIAA0586

Column: 10157_2021_2135_MOESM1_ESM.docx-0-LMNA
Caption: Supplementary file1 (DOCX 2749 kb)
Genes (14): NEK1, NEK8, LZTFL1, MUC1, PBX1, MKS1, MKKS, NPHP4, OFD1, PAX2, PAX8, NPHP3, NPHP1, LMX1B

Column: 10157_2021_2135_MOESM1_ESM.docx-0-PDE6D
Caption: Supplementary file1 (DOCX 2749 kb)
Genes (13): PKD1, SCLT1, RET, ROBO2, REN, SDCCAG8, BBS9, SARS2, SEC61A1, PKD2, PKHD1, PIBF1, SALL1

Column: 10157_2021_2135_MOESM1_ESM.docx-0-SIX1
Caption: Supplementary file1 (DOCX 2749 kb)
Genes (14): SIX5, TBX1, TBC1D32, TCTN1, TBC1D1, SOX17, SPRY1, SRGAP1, SIX2, TMEM67, SLIT2, TBX18, TCTN3, TCTN2

Column: 10157_2021_2135_MOESM1_ESM.docx-0-TMEM107
Caption: Supplementary file1 (DOCX 2749 kb)
Genes (14): IFT54, TMEM216, UMOD, TTC8, TSC2, TTBK2, TSC1, TMEM237, TNXB, TMEM138, TMEM231, VANGL2, TTC21B, TRIM32

Column: 10157_2021_2135_MOESM1_ESM.docx-0-WDPCP
Caption: Supplementary file1 (DOCX 2749 kb)
Genes (8): XPNPEP3, WT1, ZNF423, WDR19, WDR35, WNT4, DYNC2I1, DYNC2I2

Column: 10157_2021_2135_MOESM1_ESM.docx-1-ACE
Caption: Supplementary file1 (DOCX 2749 kb)
Genes (17): ATXN10, AGTR2, AHI1, BBIP1, ARL3, ACTG2, ARL13B, AGTR1, ALMS1, B9D1, ARL6, ALG8, ARMC9, B9D2, ANKS6, AGT, ALG9

Column: 10157_2021_2135_MOESM1_ESM.docx-1-BBS1
Caption: Supplementary file1 (DOCX 2749 kb)
Genes (17): CDC5L, CCDC28B, CENPF, BBS2, BBS4, BBS12, CDKN1C, BICC1, C2CD3, BBS10, BBS7, BBS5, CFAP418, CPLANE1, CC2D2A, BBS9, CEP41

Column: 10157_2021_2135_MOESM1_ESM.docx-1-CEP83
Caption: Supplementary file1 (DOCX 2749 kb)
Genes (17): CHD4, CEP290, DZIP1L, CSPP1, DSTYK, CITED1, DDX59, CHD7, CEP120, CRB2, DCDC2, CHD1L, CEP104, CEP164, DNAJB11, CHRM3, DYNC2H1

Column: 10157_2021_2135_MOESM1_ESM.docx-1-EP300
Caption: Supplementary file1 (DOCX 2749 kb)
Genes (17): GATA3, FRAS1, EVC2, FREM2, FGF20, FGFR1, EXOC4, GDF11, FAN1, EYA1, GANAB, FREM1, GDNF, EXOC8, FGFR2, EVC, GEN1

Column: 10157_2021_2135_MOESM1_ESM.docx-1-GFRA1
Caption: Supplementary file1 (DOCX 2749 kb)
Genes (17): GPC3, GLIS2, IFT27, INF2, GREM1, GREB1L, IFT57, IFT74, IFT43, HNF1B, HYLS1, IFT52, GRIP1, HPRT1, HOXA13, GLIS3, HPSE2

Column: 10157_2021_2135_MOESM1_ESM.docx-1-IFT80
Caption: Supplementary file1 (DOCX 2749 kb)
Genes (17): ITGA8, ANOS1, INPP5E, IFT140, KIAA0753, INTU, INVS, KIF14, KIF7, IFT172, LMX1B, KATNIP, JAG1, IQCB1, IFT122, IFT81, KIAA0586

Column: 10157_2021_2135_MOESM1_ESM.docx-1-LRIG2
Caption: Supplementary file1 (DOCX 2749 kb)
Genes (17): NPHP4, LRP5, MKKS, NEK8, PAX2, LZTFL1, NEK1, PDE6D, MKS1, PAX8, NPHP1, NOTCH2, MUC1, MAPKBP1, OFD1, PBX1, NPHP3

Column: 10157_2021_2135_MOESM1_ESM.docx-1-PIBF1
Caption: Supplementary file1 (DOCX 2749 kb)
Genes (17): SALL1, ROBO2, SEC61A1, PKD1, PKHD1, RET, SARS2, SCLT1, SIX1, SLIT2, RPGRIP1L, SIX5, PKD2, SIX2, SDCCAG8, SOX9, REN

Column: 10157_2021_2135_MOESM1_ESM.docx-1-SOX11
Caption: Supplementary file1 (DOCX 2749 kb)
Genes (17): TMEM67, TBC1D32, TBX1, TCTN3, SUFU, DYNLT2B, SPRY1, TBX18, TMEM107, TMEM237, TCTN2, TCTN1, SRGAP1, SOX17, TMEM138, TMEM231, TMEM216

Column: 10157_2021_2135_MOESM1_ESM.docx-1-TNXB
Caption: Supplementary file1 (DOCX 2749 kb)
Genes (17): DYNC2I1, VANGL2, WT1, TSC2, UPK3A, TRIM32, WNT4, DYNC2I2, WDPCP, TTC8, XPNPEP3, UMOD, IFT54, TTC21B, TSC1, WDR19, WDR35

Column: 10157_2021_2135_MOESM1_ESM.docx-2-ACE
Caption: Supplementary file1 (DOCX 2749 kb)
Genes (19): BBIP1, ATXN10, ALG8, ALG9, ANKS6, B9D1, AGTR1, ARL6, AHI1, ARL13B, ARL3, AGT, B9D2, ARMC9, ADAMTS9, AGTR2, ALMS1, BBS1, ACTG2

Column: 10157_2021_2135_MOESM1_ESM.docx-2-BBS2
Caption: Supplementary file1 (DOCX 2749 kb)
Genes (19): BBS12, CEP120, C2CD3, CCDC28B, CDKN1C, CFAP418, CEP83, BBS9, CENPF, CEP104, CPLANE1, CDC5L, CC2D2A, BBS7, BICC1, BBS10, BBS4, CEP41, BBS5

Column: 10157_2021_2135_MOESM1_ESM.docx-2-CEP164
Caption: Supplementary file1 (DOCX 2749 kb)
Genes (19): DYNC2H1, CRB2, CHD1L, CSPP1, CITED1, CHD4, DDX59, DCDC2, CLCN5, CHRM3, DSTYK, CHD7, DNAJB11, EVC, CHRNA3, DZIP1L, EP300, DYNC2LI1, CEP290

Column: 10157_2021_2135_MOESM1_ESM.docx-2-EVC2
Caption: Supplementary file1 (DOCX 2749 kb)
Genes (19): FGFR2, GDF11, FREM2, FGF20, GLIS3, GLIS2, GFRA1, GEN1, GATA3, EXOC4, GDNF, FGFR1, FRAS1, GANAB, FAN1, FREM1, EXOC8, FAM149B1, EYA1

Column: 10157_2021_2135_MOESM1_ESM.docx-2-GPC3
Caption: Supplementary file1 (DOCX 2749 kb)
Genes (19): INF2, HPRT1, HPSE2, HYLS1, IFT27, IFT81, GREB1L, HNF1B, IFT52, GRIP1, HOXA13, GREM1, IFT57, IFT122, IFT43, HOXA11, IFT80, IFT140, IFT74

Column: 10157_2021_2135_MOESM1_ESM.docx-2-IFT172
Caption: Supplementary file1 (DOCX 2749 kb)
Genes (19): ITGA8, KIF7, KATNIP, JAG1, LRP5, INPP5E, MAFB, KIF14, MKKS, LMX1B, IQCB1, KIAA0586, LZTFL1, LRIG2, INVS, INTU, KIAA0753, ANOS1, MAPKBP1

Column: 10157_2021_2135_MOESM1_ESM.docx-2-MKS1
Caption: Supplementary file1 (DOCX 2749 kb)
Genes (19): NPHP4, PDE6D, REN, PKHD1, NPHP3, PAX8, NEK1, OFD1, PKD1, NRIP1, NPHP1, NEK8, PBX1, PIBF1, NOTCH2, MUC1, PAX2, OCRL, PKD2

Column: 10157_2021_2135_MOESM1_ESM.docx-2-RET
Caption: Supplementary file1 (DOCX 2749 kb)
Genes (19): SRGAP1, SOX9, SIX2, SOX11, SIX1, SOX17, SDCCAG8, SALL1, SLIT2, SIX5, SLC20A1, SPRY1, SUFU, SCLT1, ROBO2, SARS2, SON, SEC61A1, RPGRIP1L

Column: 10157_2021_2135_MOESM1_ESM.docx-2-TBC1D32
Caption: Supplementary file1 (DOCX 2749 kb)
Genes (19): IFT54, DYNLT2B, TMEM67, TNXB, TMEM231, TBX1, TCTN1, TBX18, TTC8, TMEM216, TBX6, TMEM107, TSC1, TCTN2, TMEM237, TSC2, TCTN3, TRIM32, TMEM138

Column: 10157_2021_2135_MOESM1_ESM.docx-2-TTC21B
Caption: Supplementary file1 (DOCX 2749 kb)
Genes (12): WNT4, UPK3A, VANGL2, ZNF423, DYNC2I1, WDPCP, DYNC2I2, WDR35, XPNPEP3, WDR19, WT1, UMOD
